Gene lists read by software from the paper's tables and supplementary files (Rummagene). Names were converted to human gene symbols, whatever the organism studied; row order is not kept.

Genes (15): ADGRV1, AHI1, C3, CHM, COL11A1, COL9A1, CRB1, DMD, HTRA1, PCDH15, PEX2, PRPF3, RGS9, RPGR, RPGRIP1
Column: mv-v14-1983.nxml--Gene_symbol
Caption: study. Three genes were chosen from a group of human retinal disease genes (see **Table 4**)  Genes involved in human retinal disease that were found to be regulated by 14-day hyperoxiaAHI1CHMC3CRB1DMDHTRA1MASS1PEX2PXMP3COL9A1COL11A1PCDH15PRPF3RGS9RPGRRPGRIP1Rpgrip1Wfs1

Paper: PMC2579940
